Paper: PMC7457685
Source: Rummagene, which extracts columns of genes from supplementary tables. Genes are given as human symbols even where the study used another organism, and not in the table's order.

Column: Supplementary_data_WTvH_collagens_intestinal_fibrosis_TAIGdocx.docx-0-Gene_symbol
Caption: Supplementary_data_WTvH_collagens_intestinal_fibrosis_TAIGdocx – Supplemental material for Intestinal stenosis in Crohn’s disease shows a generalized upregulation of genes involved in collagen metabolism and recognition that could serve as novel anti-fibrotic drug targets  Click here for additional data file
Genes (45): ACTA2, ADAMTS14, ADAMTS2, ADAMTS3, BGN, BMP1, COL1A1, COL1A2, COL3A1, COL4A1, COL5A1, COL6A1, COLGALT1, CTSK, DCN, DDR1, DDR2, ELN, FKBP10, FMOD, FN1, LOX, LOXL1, LOXL2, LOXL3, LOXL4, MMP1, MMP13, MMP14, MRC2, P3H1, P3H2, P3H3, P4HA1, P4HA2, P4HA3, P4HB, PCOLCE, PCOLCE2, PLOD1, PLOD2, PLOD3, SERPINH1, SLC39A13, TIMP1

Column: Supplementary_data_WTvH_collagens_intestinal_fibrosis_TAIGdocx.docx-1-Gene_symbol
Genes (48): ACTA2, ACTB, ADAMTS14, ADAMTS2, ADAMTS3, BGN, BMP1, COL1A1, COL1A2, COL3A1, COL4A1, COL5A1, COL6A1, COLGALT1, CTSK, DCN, DDR1, DDR2, ELN, FKBP10, FMOD, FN1, GAPDH, LOX, LOXL1, LOXL2, LOXL3, LOXL4, MMP1, MMP13, MMP14, MRC2, P3H1, P3H2, P3H3, P4HA1, P4HA2, P4HA3, P4HB, PCOLCE, PCOLCE2, PLOD1, PLOD2, PLOD3, SERPINH1, SLC39A13, TIMP1, YWHAZ
